Gene lists read by software from the paper's tables and supplementary files (Rummagene). Names were converted to human gene symbols, whatever the organism studied; row order is not kept.

Genes (9): ACO2 AHR CS CYP1A1 CYP1B1 FH OGDH PDHB PDHX
Column: 1672-9145-2024-56-4-597.nxml--Gene

Paper: PMC11090854
